Paper: PMC9751149
Gene lists read by software from the paper's tables and supplementary files (Rummagene). Names were converted to human gene symbols, whatever the organism studied; row order is not kept.

Column: 41419_2022_5462_MOESM3_ESM.doc-0-Genes
Caption: When TPCI (Fig. **1a**)  Supplementary Information
Genes (8): ALOX12 DDIT3 GAPDH GOLGA2 HSPA5 LPCAT3 PTGS2 SLC7A11
